Paper: PMC8392837
Source: Rummagene, which extracts columns of genes from supplementary tables. Genes are given as human symbols even where the study used another organism, and not in the table's order.

Column: diagnostics-11-01379.nxml--Etiology
Caption: in confirming a diagnosis of 21-hydroxylase deficiency or in identifying other possible enzymatic deficiencies (**Table 1**)  Serum/plasma and urinary steroids in different disorders of 46,XX DSD [4]CYP21A2CYP11B1HSD3B2PORCYP19A1SRY, SOX9, SOX3, SOX10NR5A1, RSPO1, WNT4
Genes (5): CYP11B1 CYP19A1 CYP21A2 HSD3B2 POR
